Paper: PMC7607166
Source: Rummagene, which extracts columns of genes from supplementary tables. Genes are given as human symbols even where the study used another organism, and not in the table's order.

Column: MOL2-14-2775.nxml--Gene
Caption: Combining data obtained from GTEx eQTL studies, the **1**  Selected differentially expressed genes and transcripts across three races for all cancer types. The genes are among the top differentially expressed genes, and literature search showed some interesting findings about them. The numbers in columns 2, 3, and 4 are the log2 fold change and p‐values (in parentheses). AS vs. CA: Asian American cancer samples compared to Caucasian American cancer samples, with CA samples used as the reference set. AS vs. AA: Asian American samples compared to African American samples, with AA samples used as the reference. AA vs. CA: African American samples compared to Caucasian American samples, with CA used as the reference. NDE: nondifferentially expressedXKR9CST1SIGLEC14SIGLEC12UGT2B17CHIT1MTRNR2L1
Genes (6): UGT2B17, CHIT1, CST1, SIGLEC12, XKR9, SIGLEC14

Column: MOL2-14-2775-s001.docx-1-Symbol
Caption: among different races for various cancers [11, 16, 17, 18, 19, 39]. In Table **S1**  Fig. S1. Survival plots of XKR9 and CST1. Fig. S2. Heatmap of the selected top 30 differentially expressed genes. Fig. S3. The correlation matrix of the expressions of the genes in Figure 1D. Fig. S4. Location of the SNP, rs17689585, associated with XKR9 gene expression. Fig. S5. The correlation matrix of the expressions of transcription factors that may regulate XKR9. Table S1. Genetic and epigenetic factors reported in previous studies that may be associated with racial disparity of cancer. Table S2. The pathways associated with genes identified through Bayesian network modeling of XKR9. Table S3. Sequence homology‐based prediction of damaging coding SNPs using SIFT. Table S3. Sequence homology‐based prediction of damaging coding SNPs using SIFT  Click here for additional data file
Genes (5): TGS1, CCNB1, HLTF, FOXM1, NMBR

Column: MOL2-14-2775-s001.docx-2-Gene_Name
Genes (7): SIGLEC6, TSPAN10, SIGLEC12, SIRPB2, XKR9, SLC28A2, FMO2
